Gene lists read by software from the paper's tables and supplementary files (Rummagene). Names were converted to human gene symbols, whatever the organism studied; row order is not kept.

Genes (5): CCL2 CCL5 CXCL1 IL1B IL6
Column: MI2019-8597159.nxml--Names
Caption: Inc., Minneapolis, MN, USA. The details of sensitivity and coefficient variation are listed in **Table 2**  The sensitivity and coefficient variation of ELISA kitsTNF-αIL-1βIL-6CXCL1MCP-1RANTES

Paper: PMC6390262
